Gene lists read by software from the paper's tables and supplementary files (Rummagene). Names were converted to human gene symbols, whatever the organism studied; row order is not kept.

Genes (19): AFF3, BLK, CCL21, CD28, CD40, CTLA4, FCGR2A, IL2RA, IL2RB, PRDM1, PRKCQ, PTPN22, PTPRC, REL, STAT4, TAGAP, TNFAIP3, TNFRSF14, TRAF6
Column: v1.xml-Table_2-Power

Genes (9): AFF3, CCL21, CCR6, IL2RA, IRF5, NREP, PXK, RBPJ, SPRED2
Column: v1.xml-Table_3-Combined

Paper: PMC4243840
